Paper: PMC5910421
Gene lists read by software from the paper's tables and supplementary files (Rummagene). Names were converted to human gene symbols, whatever the organism studied; row order is not kept.

Column: 41598_2018_24544_MOESM2_ESM.xls-S1_Table-Opposum_analysis_of_enriched_transcription_factor_sites_in_genes_regulated_in_trans_specifically_in_amygdala; 41598_2018_24544_MOESM2_ESM.xls-S2_Table-Opposum_analysis_of_enriched_transcription_factor_sites_in_genes_regulated_in_trans_specifically_in_prefrontal_cortex; 41598_2018_24544_MOESM2_ESM.xls-S3_Table-Opposum_analysis_of_enriched_transcription_factor_sites_in_genes_regulated_in_trans_specifically_in_unstressed_prefrontal_cortex; 41598_2018_24544_MOESM2_ESM.xls-S4_Table-Opposum_analysis_of_enriched_transcription_factor_sites_in_genes_regulated_in_trans_specifically_in_stressed_prefrontal_cortex
Caption: list of differentially expressed genes (FDR < 0.01) in these two data sets (Table **S5**)  Supplementary Tables 1-10
Genes (64): ELK1 IRF1 HOXA5 NR3C1 ARID3A REL FOXI1 NKX3-1 NFE2L2 IRF2 PPARG NHLH1 E2F1 HLF RREB1 ESR1 NR2F1 INSM1 ZEB1 FEV MAX FOXF2 SPIB REST NFATC2 GABPA FOXA1 MEF2A SP1 ELK4 HNF1B PLAG1 STAT1 HINFP CTCF CEBPA FOXD1 USF1 YY1 JUN RUNX1 ESR2 SRY EBF1 NR4A2 PBX1 CREB1 NFIL3 HNF4A TP53 ZNF354C SPI1 TEAD1 NFKB1 SRF TBP NFYA RELA SOX9 TF HNF1A ELF5 FOXO3 TBXT
